Source: Rummagene, which extracts columns of genes from supplementary tables. Genes are given as human symbols even where the study used another organism, and not in the table's order.

Genes (216): STK36 HLX CLNS1A FOXP4 HSPD1 OFD1 SIM2 DSEL BARX2 FREM2 HSPB3 GAB1 DOCK4 KIF7 EFNB1 EFNA5 USP8 AQP11 PORCN PAX3 EYA1 MUSK MPPE1 HSD3B2 TBX6 PTPN12 GATA6 KHDRBS1 ELN MEF2A INHBB STRA6 SMARCC1 TCF21 TBX5 RARA TGFBR3 FREM1 ECEL1 HADHA HCCS GPC3 RBPJ ING4 RYR1 DOCK1 EPHA3 NDST1 TLN1 RUNX1 GPRC5A EPHA7 STAG2 FGFRL1 DNM3 GNAL TRAP1 SIN3A WT1 SMARCA1 AHCYL2 ROBO2 HMGA2 NIPBL PRKACB GATA4 LONP1 SOX2 JAG1 MEIS2 CTNNB1 RBP5 ZEB1 ZFPM2 FGFR2 CHRNG DNASE1 WDR35 ADAM19 FZD2 ARFGEF2 NR2F2 PLCG1 MMP14 SMC1A NEIL1 GLI2 PRR14 TMEM70 ARL15 ZFHX4 F9 CASP8AP2 MMP2 SRF SEMA3A DLL3 CDO1 PDGFRA EPHA4 NSD1 NAA15 ZXDA COMMD4 CACHD1 SCUBE3 LMNB2 ARRDC4 HIRA FOXC1 IQCH COL20A1 STAC3 MNX1 PTPN13 HELLS DNASE2 ACTG1 MYOG AAGAB PBX3 FBN1 MID1 MKKS NMNAT2 UHRF1 ELAC2 GRB10 RBP2 LTBP4 COL3A1 OCRL SIX4 KMT2D ILF3 TBL1X HYLS1 IGF1R KLHL1 SNAP25 RARB HOXB4 POGZ IGF2 UNC5C SOX7 SLX4IP TSC2 CRABP1 CHD3 SLIT3 ATP11C DES MET NEIL2 ZDHHC23 LRAT MAP2K5 ROBO1 BTBD1 BNC1 ADGRA3 MFAP2 MYOD1 ROBO4 SIX1 USP50 CDKN1A FYB1 SLC5A9 PTPRS MYH10 CDKN1C RBP1 CHD4 HSPG2 GINS3 SNAI2 TNNT3 RAVER2 RSF1 PIGN DLST PLPP6 CTBP2 RC3H1 EZH2 PBX1 CLCN4 FOXF2 LRP2 EYA2 PHF21A BMP4 NEDD4 CRABP2 TGIF1 ALX1 GLI3 MCF2 ADD1 FBXO33 LOX CHD7 PAX7 GRAMD1C PTPRD TWIST1 EFEMP2 MSC CTBP1 DISP1 CHAT EPHB2 MAML1 LMNB1
Column: 41390_2018_192_MOESM1_ESM.xlsx-supplementary_table_1-Human_symbol
Caption: we identified 218 genes that are associated with diaphragm defects in humans/mice. Supplementary Table **S1**  Supplementary Table

Paper: PMC6760551
